Source: Rummagene, which extracts columns of genes from supplementary tables. Genes are given as human symbols even where the study used another organism, and not in the table's order.

Genes (395): FLT3, GALNT18, MBOAT7, HSPA14, LIN7A, ABITRAM, MRM3, KCTD2, TRIM32, ST3GAL1, SPINDOC, HEXIM1, ACTR5, L3MBTL2, FOXRED2, PISD, MZT1, MBD2, ARHGEF25, NPIPA2, AP5S1, ADGRL1, RAB35, RET, RPA1, ZNF628, CD6, RUNDC1, FAM219B, FBXW8, CDK16, MPPE1, NKPD1, WSB2, MAP6, PPP1R12C, CFAP20, C17orf107, CDK14, ERCC2, EFL1, PARPBP, ANKEF1, SKA3, TSC1, KCNA1, DENND6B, GALNT9, ZNF541, ZNF839, SEC16A, HSP90B1, FXYD2, KBTBD3, STMN2, PRDM11, RC3H2, DDX21, TOR1A, PTPRA, NCAPG2, PDHA1, KIF12, LRRC28, PCCA, DEF8, RNF6, LRRC57, TAFA5, NEURL1, DMXL2, L3MBTL1, NAB2, CDIN1, TUSC3, TNPO2, BORCS8, ZSCAN1, MYO5A, MTHFD1, DMTN, CYP46A1, RANGRF, OCEL1, CACUL1, BCAS4, TRIM3, MINAR1, RAB6A, KDM2B, BTRC, TRIB3, PNCK, CHRNA7, WIZ, FGF14, CABYR, TOX2, SEPTIN6, ASPHD2, LENG9, PGP, PPP1R13B, SLC38A1, UBE2G1, MAP3K9, MEIOB, CCDC47, RTN4RL1, ADISSP, SHANK1, CPLX3, FRRS1L, MAP1S, PENK, SPTY2D1, HPX, HAPSTR1, RNF139, ZNF503, SNPH, DCX, NAPB, TRHDE, RASSF7, RANGAP1, PSD, TBKBP1, ATP2A2, TMEM266, OTUD5, CCT8, SLC25A32, RNMT, SLC23A2, TUBB4A, MORN4, GNG2, SDR16C5, FGF22, EIF2S1, UBE2L3, UBE2Z, ACAD8, PKD1, ADNP2, PIWIL4, ORC6, ENTREP2, MSC, AP2B1, SMARCA1, FAHD1, SAFB, MYCBP2, PDXDC1, BAHD1, KNDC1, SHH, NLK, NUAK1, PIN1, KCNG2, YIPF2, ZNF367, NARS2, BEX5, KCNJ14, HS3ST4, CDT1, ZPR1, ZNF777, ENTPD6, PHYHIPL, GGH, SEH1L, ABCA3, IKBKG, GNB3, LTBP4, P4HA3, HCN4, SULT2B1, PGK1, MBD1, RAB22A, TNFRSF13C, ZNHIT2, TMEM178B, INHBE, CILP, PRSS8, SORL1, CDH2, INSC, TMEM245, ASPDH, SHISA9, CLTC, RITA1, CAMKK2, PGAP4, TTC9B, ATP6AP2, CELF4, FKBP4, HAPLN4, POLR2E, DNMT3B, CHGA, AGK, C2CD4C, BABAM1, ADAM12, SART3, NELL2, R3HDM4, AP1M1, DHRS13, CANT1, PTGR3, KCNMB4, VAMP2, KHDRBS3, SEC23A, PTPN20, CBLN4, ADAM20, NUDT4, EGLN2, AGAP2, USP5, ANXA11, CPNE7, EML1, ST3GAL2, DENND5B, LRRC14, ZNF33B, CCND2, ANKRD29, PDZD8, RAI1, EIF2S3B, CREBL2, AP3M2, HUNK, SLC35D4, SHD, MAN1B1, FKBP11, DZIP1, WDR45, IL17RA, ZSWIM9, EPB41L3, CSNK2A3, PPFIA3, DLGAP4, ALG1, WASHC2A, FBXL20, CDKN2A, DACT3, FKBP1A, MAGIX, NOL6, KCNK4, LRRC56, VSTM5, SLC4A8, ZIK1, PTCHD1, CENPN, CALB1, PKP2, ZWINT, CLDN6, PAK3, TANGO6, GLB1L3, DCAF12L2, ZFAND1, ANKRD2, RBP4, ZBTB25, CARM1, KIF11, DUSP3, KCTD13, TMEM132C, TBCEL, LRRK2, RASD2, CRYM, CTIF, APLP2, DDN, BBIP1, PEG3, LTK, PHF24, ATP9A, EXOC6, KIFBP, CCDC120, TACC2, CDS2, DNAAF2, PTGES3, DOK6, BTBD6, PIF1, AVP, BMAL2, DNAJA1, GRIK4, PRMT7, TMEM179, DYM, WDR76, MLLT3, RMI2, MN1, LCN15, UNC119B, PPP1R9B, QPCTL, RHBDL1, EPN3, NPTN, ZNF407, FNDC3A, GPR173, UNC79, SELENOV, PFKP, SYN3, ICAM5, HPRT1, LPIN2, KRT18, MAPKAP1, SLC32A1, NYNRIN, RAD51, CCNP, MNT, CYSRT1, SCEL, SEZ6, GSS, MAPK3, CCDC88C, MAPK8IP3, FAM185A, SYNJ1, TMEM117, NPAS4, SLC35E1, CDH13, GSE1, RHNO1, UBE2R2, C20orf203, TOX3, IGLON5, AMBRA1, SYAP1, ZDHHC2, SHBG, RMC1, CEMIP, RBFOX2, DTX1, MYO5B, MSL3, GLG1, CDON, GAL3ST3, ZFP91, TIMP2, ALDH1A2, SYNDIG1, R3HDM2, CYGB, SYS1, LIG4, SYP, RHOV, FIBCD1, GPI, C17orf100, RAPGEFL1, ASPG
Column: elife-70779-fig8-data2.xlsx-Raw_enrichment_results-Unnamed_115
Caption: of the adjusted p-value of each term. See also Figure 8—source data 1 and **Figure 8—source data 2**  Enrichment results of the genes in the consensus module (colored ‘turquoise’)

Genes (382): PRSS3, ANKRD29, TTC9, OTUB2, ABR, SORD, MYZAP, USP5, ARHGAP28, VPS37A, NDRG3, FAABTP, SEPTIN3, SPPL3, NECAB2, POLD3, KIFBP, ATG13, MICU3, GRIPAP1, SCEL, PDZD4, RNMT, PLD3, CNTN1, COL27A1, PHLPP2, TMEM229B, WARS1, MN1, KISS1R, TRAPPC6B, POMT1, RAB26, AURKA, MTUS2, MRPL10, CACNA1G, UBASH3B, GCAT, FBXL15, DBP, ALG12, POLE, CCDC86, ADNP, HABP4, SRXN1, DKC1, ZNF329, GPN3, YBX2, MRLN, SIRPA, PPP6R1, PTPN5, CHRM5, NOMO1, TMEM132D, TUBB4B, AQP7, KLHL9, CCDC106, EFNB3, TVP23A, PABIR2, POLR3B, SMPD3, ZNF304, ADAMTS8, ABCA3, C19orf12, SH3KBP1, ESCO1, MARS1, SHOC2, CSNK2A2, SKA1, TRPC5, PYGB, PEAK1, RHNO1, TIMM29, WFDC2, LRRC4B, FAM241B, GPRASP1, CYP51A1, MEIS2, AKAP5, CAPN1, STRN4, MAPK1, ADAMTS13, PRSS36, CERS3, PTGR3, EPB41L3, TSPAN9, TMEM121B, STXBP6, RBFOX3, SGSM2, BABAM1, MXRA7, SLC25A14, LSM12, APMAP, CPEB1, CFAP119, REXO1, IFNAR1, CABP1, EPS15L1, NXPH4, TRIM3, CATSPERZ, GPR83, RASSF7, FAM219B, PI4K2A, RABGAP1, FGF9, CDK16, RHOF, FOXD4, DEPDC5, LIPG, HSD11B1L, B9D2, ATL1, AGK, MIS18A, MARK2, ACVR1B, MBOAT7, CD276, SEH1L, TIGAR, INSYN2A, C11orf58, DMWD, GATC, BHLHE22, AMIGO2, SEZ6, LZTS3, VWCE, USP27X, NEUROD2, ZNG1E, CHGA, PENK, TRMT6, RPUSD4, NDEL1, GSG1L, ARMC7, SYNDIG1, TMEM143, ESYT2, SESN3, CHAC1, TDRD9, PHOSPHO1, NAPEPLD, ZNF746, FAM135B, RRN3, SHFL, MEX3B, TMEM97, UBAP2, CBX8, UCHL3, PITPNB, TUSC1, DYRK1B, ACTR5, SYP, CA4, SNAP25, SYT15B, GAREM1, FAHD1, TESC, RIMS2, ZNRF1, RNF20, ZNF213, PARN, BPNT2, MISP, TMOD2, VPS39, GLB1L2, CDKN1B, FXYD6, TIAM1, UPF3B, WIPF2, NUDT18, TSPYL2, SPATA2L, STK35, TRAF3, PRH1, PTPN3, RANGAP1, ZBTB25, NPTN, DDA1, SNN, ST8SIA3, KCTD1, TUBGCP2, PGBDF, LCTL, SC5D, RHEBL1, KLHL42, FOXRED2, LENG9, DYM, RDH13, RNF24, DPCD, CORO1C, DIPK1B, SLC66A2, RPGRIP1L, TLNRD1, DNMT3B, CD27, SLC6A15, CYP26A1, PBX3, FARSA, WDR24, BLOC1S3, PPME1, ZNF574, PLEKHA1, GLCE, GCHFR, UBE2D1, GRIN1, KCNMA1, TEX30, TAOK3, ARK2N, NALCN, CAPN5, SHANK3, OBI1, RBFOX1, ASAH2B, MAGIX, OCRL, ZGLP1, GLB1L3, CCDC183, PRPS2, CAMTA2, PDCD2L, TOX2, PDK3, CEP170B, VAT1, DNAJB5, SHC2, XYLT2, RAP1GAP2, PRIM1, NT5DC3, LRRN4, POLR1G, GID4, TMEM245, PITRM1, USP47, GLT1D1, STAU2, CCDC6, EIF3A, MBD1, LMBR1, CABYR, BMP4, BMS1, PLBD2, HAS3, SCAF1, RGS6, MAPK8IP2, TAS2R4, WASF3, NTHL1, AP1M1, ARFIP2, NETO2, CRIP2, SYT13, EXOC6, CCNF, UBR7, BRINP1, RASGEF1A, PPP1R16B, STN1, ZNF48, HEY1, SCN4A, ZNF587B, CACUL1, MPND, CAMSAP3, PANK2, TAF4B, ATXN7L3B, KCNG2, ZFAT, NETO1, AASDHPPT, NMT2, USP20, C16orf95, MRPL42, NECAB1, HAUS2, SQLE, APOOL, LGI1, CDHR1, TM6SF2, AMN1, INSL3, LMTK3, CDADC1, MMP24, MYBBP1A, KLK5, PFAS, SLC38A1, SNX16, SCAMP5, IGFBP6, KIF21A, FRRS1L, TENM4, PELI3, ELAVL2, MORN4, NECAB3, VAPB, TOM1, PDCD7, AKAP8, MARCHF9, MEIOB, TTPAL, RNF34, ENO2, UBOX5, ZNF41, ARF3, IRS2, HS6ST3, SF3B2, DEAF1, DESI1, SLC6A4, RBBP7, NELL2, MAP3K14, NSMCE3, GLT8D2, PDZD9, HIPK4, SPIDR, RORA, ZNF28
Column: elife-70779-fig8-data2.xlsx-Raw_enrichment_results-Unnamed_116
Caption: of the adjusted p-value of each term. See also Figure 8—source data 1 and **Figure 8—source data 2**  Enrichment results of the genes in the consensus module (colored ‘turquoise’)

Genes (392): CD276, SP6, HUNK, DDRGK1, MAPK8, USP7, PTPRM, TIMM10B, MEI1, STS, RPP25, EIF3A, ARHGEF25, YWHAH, DSN1, MAP1LC3A, JMJD6, ZDHHC2, PHYHIP, MADCAM1, NDFIP2, EPB41L4B, ANGPTL6, ARID3C, TDRP, GRIN3A, ANXA11, PPHLN1, CBX8, EPN1, SACS, TLN2, ASB2, RANGRF, FBXO31, KCNK15, FRRS1L, EPS15L1, TGFBR3L, DBP, PRR4, BEGAIN, ARG2, PMPCB, PITPNM3, RHOXF1, TRAPPC2, ARK2C, UBE3B, AHNAK2, DEAF1, CDKL5, GPR107, TUBA8, OXGR1, RASGRP1, PRPF19, DBNDD1, ITFG1, CASKIN1, TMEM62, AKR1E2, PDXP, SLC6A4, GOLGA8H, PLPPR3, DPP3, CDKN3, FAM234B, DEDD2, SRPRA, ERVK3-1, TEDC1, MYH10, TRIM72, KCNK9, FAM24B, TRHDE, NEURL4, VMA12, TM2D3, MARK4, BICD1, GLB1L2, GRP, M6PR, IER2, AQP3, KREMEN1, ADNP2, IMPA1, SLC35C1, WDR25, UBE3C, KIF23, CA11, SCRT2, MTMR7, LENG9, BRSK1, TUSC1, SLC35D4, EBF3, KLK10, LRRN4, MOSPD1, PTPRT, DCAF4, CRHR1, HCN2, UQCC1, TBC1D24, KRABD3, GTPBP3, NCR3LG1, ADRA2A, PANX2, ZSCAN18, TMOD1, TTC39C, WASHC5, BCL7A, FBXO33, SUDS3, ZNF658, OPCML, ZNF519, PGAM5, SPTB, GNG10, HACD3, CCSER2, SNAP25, CALY, RDH13, FAM110B, KLF16, GNAS, PPM1F, CDC6, CDKN2A, PLCXD1, UNC119B, ZNF468, MAP3K9, GINS1, SORL1, GPR12, SPRING1, RNF24, LANCL3, PDK3, ABCC1, SNN, POLR2E, WIZ, CCDC91, DKK1, LRP12, LRRC37A3, LINGO1, KCNC2, LBHD2, INSYN1, SACK1D, GCAT, MPP1, SMARCA2, ZNF821, GDAP1L1, KLK7, KHDRBS3, STRN3, RAB9B, EEF2K, ENTPD6, ZNF574, P2RX5, AVPI1, AP3B2, AMIGO2, NDUFAF5, FBXO22, CAMKK2, TPM1, FKRP, MNT, CACNA1G, LRRD1, RALYL, FAM216A, ZNF41, SLC66A2, FBXO21, RALGPS1, FASTKD5, TXNRD1, PPP1R3F, KCNG2, RHBDL3, ST8SIA3, DHRS11, AJM1, PTPRA, AKAP5, PGAP3, CDH2, UBXN6, PPP4R4, TAMALIN, SLC35E1, RCOR2, SLK, RASD2, C10orf95, DKK3, MMP17, G6PC3, TIGD3, HK1, CYP26A1, MYO5B, ARFIP2, RRN3, ZNF239, SYTL2, ZNF521, RNF208, ZNF365, LTBP4, KITLG, PDXDC1, SBK1, RET, EPS8L2, CFAP119, STEEP1, TFE3, KDM2B, RAPGEF1, NXPH3, KCNAB3, EPHB6, ZNF430, CBX4, PRMT8, ARHGAP28, FBXL16, SLC35G1, GRK5, NCS1, PIP4K2C, DNAJC28, PLAA, SPTBN4, TFAM, R3HDM2, CHRDL2, NECAB3, RIC8B, TTC36, VAMP1, TEX30, NUDT11, PSMC4, GRB2, CKAP5, SLC2A6, WNT10B, ATP6V1G1, METTL1, PDE4A, ACOT8, TMEM106C, NLRP2, ESRRA, ABCD2, SLC43A2, PIP4P2, SREBF2, CYP7B1, PIWIL4, KCNN1, HSP90B1, INO80C, MOAP1, DNAJA4, NIN, NSMF, SMARCA4, KCTD1, HRK, DNASE1L1, COL13A1, ABHD8, BPNT2, SLC38A1, ZDHHC13, FGF8, MBD1, DUOX2, PGBD4, CHP1, UBE2W, FTSJ1, OR2C1, CNTN5, HSDL1, SLC25A23, TUBA1B, NOVA2, EFNB2, NANP, OBI1, MEX3B, TMEM179, HSPA8, P4HA3, MCM4, MBD2, EFL1, TCF20, FBXW2, EIF5AL1, RBP5, STK26, FOSB, PACS1, SYNGR4, PRMT1, IQSEC2, RIMBP2, ZFP1, B3GAT1, MOCS3, STRBP, ZNF181, MINDY3, CHTF8, CCNE1, PAK1, RAE1, WDR44, CDH8, FBXL19, SCN4B, RHOV, UTP14A, ANKRD54, CA10, MEIOB, FANCA, PPP1R12C, ALOX15, TLK2, LCN15, SPIRE2, CSTF1, TSPAN9, NTN4, GUCY1A2, UBE2R2, SDR9C7, VCP, FTO, SYNGR3, MYG1, MBTPS1, TEDC2, ZNF134, HAS3, AAGAB, FERRY3, SYP, MARCHF9, NBR1, LRRC57, DLEU7, LRRC10B, ALDH1A2, SYNJ1, SLC7A1, SPC24, TXNDC11, ADRA1D, TAS2R4, MYO15A, NOP56, LEO1, ARHGEF7, ZNF711, RBP4
Column: elife-70779-fig8-data2.xlsx-Raw_enrichment_results-Unnamed_117
Caption: of the adjusted p-value of each term. See also Figure 8—source data 1 and **Figure 8—source data 2**  Enrichment results of the genes in the consensus module (colored ‘turquoise’)

Genes (391): PFKM, RABL6, GRIN2A, NDEL1, ZNF174, BTBD1, RASL10A, PLAA, CRB3, CBX4, XK, DNAJA4, WASHC2C, RAP2A, CNIH2, TESC, MICAL2, NF1, NPIPA5, HAUS2, NETO1, C2CD4C, BCR, TTC9B, UBL4A, KCNJ11, SESN3, ADISSP, ACACA, CEP126, ZNF154, ZWINT, ME3, UBOX5, FGF22, SLC35G6, PAFAH1B3, NAB2, ABCA3, EPS8L2, GARNL3, CYSRT1, FBXW5, RRP7A, RAB15, ACSL4, TSHZ3, RMC1, GCH1, INSL3, CSNK1G1, KSR2, ATP6V0C, RASGEF1A, MAPK8IP2, FANCM, C17orf75, CDHR1, RTF1, TEX29, GAS7, SULT1A2, ERICH1, ZFYVE1, THYN1, EVPL, OTUB1, KLK10, MED31, SMC2, JAG2, MINK1, CTSA, MBD1, LRRK2, AP1S2, VPS18, KRT222, NCS1, METTL1, SPTB, FUT1, TRIB1, BEGAIN, TIPE1, POLR3E, SPPL2C, FGD1, POLD3, ELAVL2, ANKLE2, B9D2, SRP54, URB1, OSBPL8, VWCE, FBXW8, NUTM2B, RAP1GAP2, STX1B, B3GNT4, SLC41A2, SYNGR3, MIEF2, SNTG1, MFSD11, ZFP64, TCF20, TACR2, TUNAR, RPA1, TBC1D16, NANP, SRRM4, AMIGO2, ZNF521, ATP2B1, LGI1, ASMTL, HDAC5, UNC13B, C15orf61, ABTB3, HCN2, PPTC7, EIF3L, CPAP, EPHB6, UBXN2B, GATD1, GRK5, GNAS, TMEM268, IRS2, SARM1, RGS9, DNM1L, CRY2, CBFA2T3, LDOC1, PIWIL2, PYGB, QPCTL, ZNF30, TRPV6, RNF34, PDHA1, NEFH, AP1M1, RAB22A, PPP2R2D, BMAL1, HCCS, NELL1, SYN3, PNPLA7, ISM1, SLC35E1, USP12, PARP11, MAP1LC3A, GSTO2, SCN2B, ANKRD16, ZFAND1, LTBP4, RAB39B, SLC68A1, YWHAB, RSPO4, ZNF467, PHKB, FAM135B, EDN3, SFRP5, ZNF681, TANC2, SEPTIN6, PTPRA, HDHD2, ZFYVE27, RBFA, SLITRK1, DDN, MYADM, EPS8L1, SYN1, PTPN3, IQSEC3, HSDL1, SNAPC2, SRSF6, DNAJC2, COX11, PIP4K2C, CA10, FSIP1, STK26, SLC10A5, VSTM2L, TMEM106C, UTP4, TAF4B, LAMP5, EPB41L4B, NDFIP2, ALG8, CENPN, ZSWIM4, CYTH2, ZNF615, C10orf88, ZC3H7A, CHRM5, GIT2, KCNG1, ADAMTSL2, ZNF667, FHOD3, RBP4, NEDD4L, TMEM25, GNPNAT1, MACROD2, INSYN1, GRIN2B, EGR2, RAB12, MED26, EFNA2, TXNDC11, FAM117A, PRMT8, BTBD6, RAB14, WDR7, PTPRM, MCMDC2, BMERB1, FOXRED2, CLMP, UBL3, UBAP2, B3GAT1, ZGLP1, AHNAK2, VLDLR, RAB3D, AP3B2, PNPO, PIM2, MLST8, VPS37A, KRIT1, CHTF8, TIMM10B, DCAF4, ZNG1C, MAGED4B, ATP23, TMEM70, PPP6R1, CALCOCO1, NUMBL, DNAJB6, CPT1C, TSPAN7, CAMKK1, NIPA2, OTUB2, KCNIP2, ASS1, HACD1, ARPP19, ZNF215, PYDC1, SLC35F2, PEAK1, ARL4D, DUT, ARHGAP35, TCF25, TMEM117, CAPRIN2, CDH2, CRABP1, GART, RHOF, SLC25A45, NDUFA9, ALOX12B, BEAN1, DCC, ZFPM2, CES5A, TRAPPC9, CCNDBP1, RPS6KA4, FBXL19, FOXRED1, GNG13, NOMO3, VTI1A, SLC66A2, GSK3A, PGAP6, NOL6, ATRN, GALT, UNC13A, UGCG, ACTN1, MAP2K1, USP27X, PSMD7, TBC1D24, ULK1, B4GALT6, XKR7, PPP1R3F, EPN1, INPP5F, CA12, EIF5, GLT8D2, EFNB2, PTPRT, PRNP, DDX24, SNCG, KIAA0513, ZDHHC24, PHF20, PRPH, PPP5C, SYT7, ERCC6, MED16, RNASEH2B, SLC2A14, ESCO1, ANKRD54, DOC2B, NCBP1, ZNF584, GPC3, MMP17, ZNF329, GALR3, RUNX1T1, PIK3R2, LPCAT4, EFL1, DDA1, DENND1A, NR4A1, CHM, AP2A1, AMDHD1, CA13, IFFO1, CREBL2, MSL1, STOML1, SREBF2, KCNK15, RDH13, TLL2, SETX, ATXN7L3B, CDKN2D, TMEM191B, MMP24, PHYHIPL, SPPL3, DNAJA1, CSTPP1, BORCS5, TMEM255A, LRRC49, SCAMP5, SPRN, PDGFRL, NTHL1, RORA, NEU3, DLK1, AIFM2, UBASH3B, GNA11, FAM110B
Column: elife-70779-fig8-data2.xlsx-Raw_enrichment_results-Unnamed_118
Caption: of the adjusted p-value of each term. See also Figure 8—source data 1 and **Figure 8—source data 2**  Enrichment results of the genes in the consensus module (colored ‘turquoise’)

Genes (394): SLC5A3, C2CD4C, XRRA1, THAP10, PRDM12, GPR19, SCN3B, STOML1, CCDC6, WDHD1, NXPH4, CPNE7, LIAT1, CSNK1G1, TRMT61A, ELK3, RUSC2, RASL11A, UTP4, TXNRD1, RSPO2, STXBP1, CASK, ENDOV, ULK1, FAM90A1, RTL1, MGAT5B, ATP2A3, EPB41L1, ASB8, ZNF597, SHC2, TADA2A, DNMT3B, DDX6, NOPCHAP1, NOL4, CAMKK1, SOX1, WWP1, GPR173, TENM1, KCNK9, ANO5, BTBD10, KCNC2, UBE2L5, SKOR1, FAM241B, PEG3, PTGR3, DNAAF2, CHORDC1, HS3ST2, TEDC1, PSMD11, CNTN5, ZFP28, CCSER2, NTN4, CAMKK2, CDC25B, R3HDM4, PRSS3, DENR, C17orf100, RBBP7, SDCBP, HLF, ABCC1, USP35, PIANP, SHANK3, CUX2, NELL2, PTPN3, CDH2, DCLRE1A, PRPSAP1, NRXN2, SPATS2, MPP1, DOP1B, LINGO1, NEFH, MAP1S, UBE2D1, TMEM38A, STAM, DPH1, PPM1H, SLC39A14, GALNT16, DCT, DYM, MTMR7, DIAPH2, PXDNL, BUB1B, TPBGL, TVP23B, HPS6, CLEC16A, TP53RK, ACP2, LRRC37B, DAGLA, GGT7, LIN7B, ZNF726, TUBB4B, HERC1, ADAD2, AQP3, AFF2, MPZL3, RIC8A, GAREM1, CELF4, SORCS3, RAB12, TUBB3, EPS8L1, ZNF215, MAP2K4, PTPRS, CELF5, MSL3, CNTN1, NUDT10, CRABP1, SRSF6, PLPPR2, DBP, GJD2, MAPK8IP1, MTCL1, HSPA8, GALNT8, RHEBL1, PKD1, DUSP3, L3MBTL1, CLCN5, SULT1A1, TSC1, BTBD1, KAT7, CYRIB, KCTD17, LRRC10B, CACNG5, ZFAND1, SMARCA1, FLRT1, PTPRN2, TPX2, DNAJC25, CACNA1H, SLC45A4, SLC29A2, IGLON5, TP53BP1, JPH1, LRRC20, ZSCAN18, LPL, SMIM10L2B, HS6ST2, ST8SIA3, PGP, PIF1, TUSC1, ZMYND19, JAG2, RSL1D1, TTI1, GRP, NIPSNAP3B, KRT23, FASTKD5, TIRAP, SYNJ1, CCND2, GATD1, DDX24, PUS1, PNMA8A, CDK8, UBOX5, TULP2, LONP2, PAK3, INSM2, COL2A1, PKP2, TM9SF4, TASP1, ASTN2, IQSEC3, B4GALNT1, INPP5F, CEND1, PARG, HSP90AA1, SNX16, ZNF239, AJM1, B4GALT6, EPN1, COX11, EDN3, GSE1, GPHN, SCYL1, KCNV2, SLC9A7, MYH10, DLGAP2, PRR19, PPP1R12C, MAGED2, ZNF324B, ERC1, PWWP3A, FBXO21, ATP23, TOM1, EYA1, ZFYVE1, ASPDH, GPX2, SLITRK1, ZNF843, CYP24A1, KCNN1, CTXN1, KLLN, SLC35G1, BBC3, CBX5, NIPSNAP1, MAN1B1, PIP5K1B, DMWD, CDH22, PALM, FBXO34, TEX29, TMEM255A, SUSD1, SEPTIN3, TMEM184B, PRKCG, ACOT4, DDX10, RIMS4, NUMBL, NEDD4L, ATP6V0E2, MAP7D2, STX1B, SLC25A16, SYT15, ABCC8, SFXN2, ZNF668, MARCHF9, RFC5, ATP2A2, TM6SF1, NALF1, ZFP3, RAB11FIP3, CCNDBP1, GOLGA7B, USP9Y, STS, DGCR6, UBAP1, CHRNA5, PPP4R4, PACSIN2, TACC2, SYNE4, PRKACA, CIBAR1, GLG1, SFRP5, ZWILCH, TUBGCP5, FDX2, AP2A1, SYT1, NIP7, PCSK2, MEIOC, PEAK1, TUBGCP4, ZNF574, ATP6V0C, IPO5, TUBB4A, CLMP, FGF22, PIK3R2, MBD2, REX1BD, CABIN1, INTS6, P2RX5, NRBF2, H2AJ, TMEM106C, UBXN2B, ARL17A, RELN, DPYSL4, PSTK, CMTM4, CYB561, ANKRD29, TRPV6, EGLN2, RBM48, ZNF324, NUDT14, MED26, GSPT1, KDM2B, CPEB1, ALDH1A2, ITPKA, TBC1D24, TBC1D16, ZNF610, OTUD5, LHX2, SNPH, CASKIN1, VAPB, SLC23A2, PRDM4, NFE2L1, ELK1, C14orf132, TUB, LSM14B, DAB2IP, FAM131B, SLC12A6, NUTM2E, SPAG4, PARP11, CYP1A1, BIRC2, CARM1, MBTPS1, AMFR, KRT81, PDPK1, EPS15L1, ANKRD27, CREBL2, RAPGEFL1, RRP7A, DNAJA1, EIF3L, TESC, MC1R, HMCN2, B3GNT4, FAM163B, NPIPA7, HES7, MPHOSPH8, TM9SF3, POLR2A, DENND5B, NANS, GALK2, BICDL1, CTSF, SLC35D4, ADNP2, FBH1, PHF24, ZFP64, ACAD8, CIC, HIPK4, CHAC1, STIP1
Column: elife-70779-fig8-data2.xlsx-Raw_enrichment_results-Unnamed_119
Caption: of the adjusted p-value of each term. See also Figure 8—source data 1 and **Figure 8—source data 2**  Enrichment results of the genes in the consensus module (colored ‘turquoise’)

Genes (399): TRIM32, TINCR, TRAPPC9, PNMA8B, RMC1, XPNPEP2, USP51, ACOT4, CAMKK1, ARID3C, KPTN, ZNF534, TP53BP1, GSPT2, FEN1, NUDT11, SNCG, VPS53, PANK1, SGSM1, DLGAP4, HLCS, SIN3B, SIRPA, R3HDM2, ZNF324, RASD2, PRPH, DZIP1, NECAB3, TTC36, HSP90AA1, ADAMTS10, CBX7, TP53RK, CALCA, TESK1, APC2, MEIS2, TMEM117, CA7, PHOSPHO1, TTC39C, HSPA5, KICS2, MEAK7, TTLL1, AP2A2, TSNARE1, XKR7, NPTX1, HLF, RNF34, PIP5K1C, FBXL14, KRT17, KIF3B, CACNG1, TUBB3, DBNDD1, BRSK1, CCND2, LINGO1, PUS1, ADAMTS13, WIPF2, TNFRSF11A, DGAT2, AQP7, TOMM34, IFT38, ISLR2, NEU3, SPOCK2, EGLN2, MBTPS2, CSNK1G1, PNMA8C, SLC7A1, BRAP, COPB1, NIPSNAP1, OSGIN2, GSK3A, SLC35F4, PGS1, PSMD11, KDM2B, N4BP1, FBXW9, GOLGA7B, YIPF2, FBXO21, TOX2, SIRT3, SYT1, SNX32, M6PR, IFNAR1, GRP, MAP1A, NSF, TUNAR, PDGFRL, SMARCA1, COL2A1, CEND1, TRIB3, GLB1L3, CSTF2, RIC3, OPRK1, PPP5C, PIGS, SGSM2, ELFN2, SULF2, LIG4, MEGF8, KCNK4, CDKN2D, DUSP14, RAB26, B9D2, UPK2, GDAP1, SLC9A7, SHC2, TUB, BFSP1, DGCR2, C19orf73, HSDL1, TM6SF1, HOMER3, ECPAS, ASXL3, HS3ST3B1, ASAP1, MARCHF9, INSL3, CELF6, CACNG7, GRIN1, NOG, AP5S1, USP31, KCNA1, FBXO31, SLC24A3, CBLN4, LHX6, SCN3B, SGSH, TMEM145, TFAM, TMEM184B, RAB3A, RHOF, RNF112, SLC39A9, STK24, PPP4R4, CDK16, KLHL13, C1GALT1C1, SLC35E1, RALBP1, PEG3, SS18L1, GSKIP, SNX16, SLC38A1, NSMF, NRGN, ANAPC7, RORA, PALM, DGKZ, SLC27A2, IDH3A, SLITRK5, VAMP2, SYT5, ZNF610, RALGAPA1, GPATCH1, PABIR1, INCENP, CDK17, KIF21A, GRIA4, INIP, WASF3, C2CD4C, TEDC1, PPP6R1, CDS2, CCAR2, RAB35, TACC2, NEDD4L, MSL3, CORO2A, KCNC3, LTK, TLL2, NOPCHAP1, SNN, CABP7, CRTAC1, NIPA2, TSPYL2, ZG16B, YBX2, ABCB9, CLMP, ATP6V1B2, GSS, PDPK1, DEF8, FAM156A, SYT7, INO80C, BOLA2, FAM133B, COL13A1, ADGRL1, SLC1A1, MPP3, SPTBN4, ALPK3, SLC32A1, CYP27B1, ACE, ERC1, DPP3, AURKA, SH2D3C, NPIPA7, ORC5, EIF2S1, PLEKHA1, SLC9A6, ECSIT, ASS1, NUAK1, PTPN20, TP53TG3D, STK32C, TERF2, ATRN, UBE2R2, CHAF1B, B4GALT6, MCAT, SHISA9, FBXW5, WSCD2, TPSB2, ZNF668, OAT, PDCD7, RCVRN, ATP7B, GPC3, VSTM2B, NUDT14, DENR, TAOK3, DISP2, NUP88, AMDHD1, LSM14B, LIPG, KCNH3, CCDC184, CACNB3, PANX1, NSMAF, ANXA11, GPR162, BIRC2, AP3B2, TIGAR, GSPT1, ZNF544, TNFSF9, KCNC1, UBE2G1, SLIT1, BAG5, DCUN1D2, STIP1, RALYL, GDE1, PLPPR3, TMEM74, EXOSC2, CDKN1B, NUP93, FASTKD5, ASMTL, CDK5R1, HCN2, TMSB4Y, DDX21, PRSS3, DNAJA1, PDP1, TCAF1, MAGEL2, ZNF410, GALNT9, WASHC2C, KCND1, ATOH7, ATRNL1, GNG10, BRCC3, TAL2, DBH, GALR1, NARS2, SOX1, OCEL1, SDCBP, NCAPG2, KBTBD4, GLCE, CCDC87, CHRNA3, FLRT3, LHB, TRIM72, WSB2, RTF1, CELF2, MAST3, NHS, SLC39A6, DHDH, ZNF839, KBTBD11, MXRA7, SPATA2L, RBM12, CLIP3, ABCA3, WBP11, PPRC1, AP1S2, ADAM11, FXR2, MLST8, AAGAB, ESYT1, RASGRP2, ARMH4, METTL1, SLC16A7, CENPN, WDR13, DNAJB5, FANCF, KLHDC2, LMAN1L, BMP2, CHRNA5, LIN7A, TCF20, ATP6V0C, RIT2, MSC, KCNJ4, EGR2, KRT8, SAMD14, KISS1R, CPAP, COMMD3, ACTR3C, PANK2, IDS, PIF1, XPNPEP1, VSIG10L, FAM131B, WASHC2A, HSPH1, RAB40C, AS3MT, ZNF304, LPCAT4, ATP2A3, CACNA1B, SMIM17, C11orf87, AMN1
Column: elife-70779-fig8-data2.xlsx-Raw_enrichment_results-Unnamed_120
Caption: of the adjusted p-value of each term. See also Figure 8—source data 1 and **Figure 8—source data 2**  Enrichment results of the genes in the consensus module (colored ‘turquoise’)

Genes (393): INSC, NKX1-2, KCNK4, RIC3, KANSL2, SHC2, LRTM2, SLC39A6, WNT10B, AARS1, RHOF, HOMER2, INHBE, NDUFAF6, VPS35, GEMIN4, KPNA2, SMNDC1, ZNF521, GPN3, HAP1, SLC37A4, ASAH2, FERRY3, SOCS7, USP10, PNPLA7, CENPV, BRINP1, F7, CORO1C, SVIP, DNAJC25, PDCD7, MCOLN1, CDK5R1, GAS7, UBAP2, MAP4K2, POLRMT, TIMM29, APBA1, PDXP, CDC25B, FITM2, ACOT9, TMEM25, UBE2L5, LIN7A, TRAPPC2, SLC17A7, GAS6, PRPF40B, BICD1, SLX4, MED16, SS18L1, HCN2, C19orf12, SERGEF, FAM156A, ELK3, STT3A, MEIS2, USP11, ZNF562, LHFPL3, CLTCL1, WNT11, SLC47A1, PPP1R13B, PIF1, ASPDH, LIN7B, APAF1, ATCAY, PRMT1, BAHD1, UBE2R2, PCSK1N, GAREM1, LONP1, SLC1A6, ZNF304, RNF152, CALM3, NECAB1, TTLL12, CACNG8, GFRA1, MCAT, LIN52, EFR3A, TTC39C, KDM2B, ARIH1, KCNS1, BIN3, RBM18, BCL11B, ZDHHC24, CX3CL1, NRGN, STAU2, NECAB2, CNNM2, NEURL4, DGKE, XPOT, THUMPD1, TENM4, PLEKHD1, NTRK3, HECTD4, SYT15B, EPN1, LRRC20, NAPG, NSMAF, SCML2, TUBB8, PDPK1, CATSPERZ, SLC25A16, SNRPN, PPP1R16B, SLC2A6, ARMH4, TXNDC11, GABBR2, DNAL4, MAGED4B, CHRM4, YWHAB, EARS2, NOG, IRS2, BTBD6, CHGB, GRAMD1B, ARG2, SLC2A13, TIGAR, ASMT, ERC1, INO80C, TAFA2, MAN1B1, CDHR1, HK1, LMO1, ST6GALNAC6, SYAP1, C14orf132, CALCA, IL11, TSLIG3B, DAGLA, DNAJA4, KCNA5, ADGRB1, RNF208, MISP, JMJD6, UBE2I, CSTF1, OCRL, ASIC2, DYRK1A, STK26, GPI, ZNF574, UGCG, TM9SF2, ALG11, JKAMP, SLC5A2, LIAT1, SYNGR1, EFTUD2, RNF24, ASB8, UBE2G1, ESYT2, CA8, WNT5B, SLC25A22, FRAT1, PSMD13, PDYN, ABHD8, KRT18, LZTS1, DCT, DET1, NAPA, SYT4, B3GLCT, TNFRSF11A, ZNF28, NAT2, GSPT2, SPTBN2, UPF2, PRDM10, TMEM229B, CASKIN1, CA13, FAM222B, CCDC47, NPIPB12, SRXN1, SBNO1, POLR3F, PWWP2B, RRAD, P3H3, ABCB9, MRTFB, LENG9, SLC24A3, PAFAH1B1, PARN, SPNS2, ZNF529, TIMM8A, JOSD1, FAM234B, PTF1A, VPS50, SLC26A11, SRRM4, ZC2HC1A, AQP7, CBLN1, DBNDD1, MAPRE2, ATP6V1H, TUNAR, CCDC157, ARNT2, TRAF3, RERG, CANT1, NRSN2, DNAJC28, MYO5B, PHF20, MAP1LC3A, MAP1A, SLC6A15, GALNT9, FHOD3, PEG3, TMX3, ATP2A3, NOS1, WDR5, ADAD2, IDH3A, OCEL1, RBFA, C15orf61, MMP24OS, NNAT, HTR7, CCNF, PACSIN2, SPIN3, GOT1, TPK1, LTK, VAPA, UNC119B, NUDCD1, RAE1, PLK5, RTN4RL2, PRDM12, RALYL, INTS5, SHBG, CARM1, RPAIN, WDR24, SIM2, KREMEN2, PIK3R2, PNMA8A, VCP, MOSPD1, SART3, BCL7A, FIBCD1, KLLN, LRRC61, MAPKAP1, MSANTD4, FOXRED2, NECAB3, NDEL1, GBA2, BRMS1L, FAM161B, PPIP5K1, CIC, CSMD1, FAM24B, FLYWCH1, ZNF563, HS6ST3, GRIA3, TMEM185A, SPIRE2, SIK2, RTBDN, PPP6R1, NDN, MICU1, WDR44, JPH3, LZTS3, TCAF1, TPM1, GDE1, MAP6, GPR12, NOLC1, ZNF134, ZNF575, MUC6, PPP1R9B, EXOSC6, SNURF, AMIGO2, PLEKHA1, ZFP37, CNNM1, SSBP4, RAB39B, CYP2A6, CSNK2A1, ATP23, TFE3, WNT3, EIF1AD, LTBP4, MPP2, HACD3, POLE, GABPB1, AQP3, INCENP, VCPKMT, TM9SF3, HPS4, CD99L2, PNMA8B, NRBF2, BAIAP2, ATP8A2, PHYHIPL, FGD1, NXPH3, PHLDB3, GABARAPL1, CPLX3, HAS1, SLC45A4, INSM1, RAD23B, PLPP6, CNTN5, SUGP2, RPAP1, DOK6, KCNB1, PLCB1, NR2E3, HRH3, SYT15, PRSS8, BABAM1, GALT, RASGRF1, NELL2, PANK2, SPATS2, CYP1A1, C12orf75, PGP, RNF41, EFNA2
Column: elife-70779-fig8-data2.xlsx-Raw_enrichment_results-Unnamed_121
Caption: of the adjusted p-value of each term. See also Figure 8—source data 1 and **Figure 8—source data 2**  Enrichment results of the genes in the consensus module (colored ‘turquoise’)

Genes (394): CATSPERZ, PARN, R3HDM4, PPFIA3, MLLT1, ACLY, MTFMT, PKMYT1, RHOF, ADRA1D, C2CD2L, CYSRT1, ZNF473, FBXW2, ARC, GOT1, SIX4, DNM1L, TRMT6, KLHDC4, MPPED1, PUS7, PKNOX2, MLST8, CALB2, ABR, UBFD1, CABLES2, SMARCA4, ZMYND19, HLCS, SPPL3, NSDHL, FBXL14, DDX6, TACR2, CKMT1B, STRBP, BTBD1, SEC61A2, GID8, ABITRAM, LYSMD2, CS, MTRFR, HCN4, SLC39A6, SERINC3, EGR3, ULK3, REXO5, GRIN2B, CYP46A1, SPRYD3, ARMC6, CRABP1, TRAP1, INTS5, POLR2C, CA8, AKAP8, GLA, KCNA1, CIT, DNAL4, RAP2A, MBD1, PPFIA2, THUMPD1, IRF2BPL, CTSA, HYLS1, CHRNA5, ZMYND11, ANKLE2, FLOT2, CDKL5, TSHZ3, RPH3A, RDH13, AP5S1, AARS1, COL5A1, ANKS1B, INPP5A, BAIAP3, PARP6, SUSD1, MCPH1, CACNA1C, RPGRIP1L, PRNP, ZNF154, PDCD2L, VRK1, SPOP, ARHGEF7, ACTN1, KBTBD3, ANKEF1, CPLX3, AKAP1, CILP, FGF22, TOP6BL, TSLIG3B, KCNH3, RDH11, TMC2, INA, GNB1L, STRC, FGF14, MAGED2, RNPS1, ZCCHC12, MYH10, SYN1, PLPPR3, KSR2, PBX3, RASGRP1, SEC23A, UBE2S, COQ6, MEAK7, SPOCK2, ABHD8, C11orf58, CKAP2, SMARCA1, RBBP9, SYNGR1, ESRRA, FDXACB1, WWP1, GNG10, BSPRY, ZWILCH, MBOAT7, GNB3, CCSER2, MADCAM1, POLRMT, CYP2A7, SLC9A5, POMT1, EFNB3, UBE2G1, INSM1, DGKE, RAD51AP1, TMED3, ANKRD54, DUSP5, AFF2, ZNF222, KCNQ3, PPM1H, ACBD4, CDCA5, SSTR2, KCTD1, KITLG, GSS, ZNF875, REX1BD, ELOVL3, RAI2, GFRA2, TPK1, CD226, MEGF8, ZFY, XKR4, APLP2, TMEM132E, PMEPA1, STMN2, ECD, GRIN2D, CNTN1, PEG3, MN1, APC2, RIC8B, MOSPD1, CLVS1, POLE, SACK1D, LDHC, PTGIS, RNF215, GVQW3, TDRD9, HSDL1, CNTNAP2, ELL, DACT1, ZNF649, XYLT2, YPEL4, SNURF, VSTM2L, WDR45, LPL, SLC38A1, ADNP2, TCF25, PPIP5K1, MYBBP1A, SPIN2B, FRY, UBAP1, PTDSS1, MAST1, CALM3, EIF2S3B, ASIC2, PTPRO, TSNARE1, MARS1, DOC2B, ADAMTSL2, C10orf88, CD27, GSG1, CDKL1, TRIB3, FAM24B, MMP21, FAIM2, CACNB3, SYBU, CIBAR1, FBXO31, BCL7A, B3GLCT, SVOP, FEN1, NAPG, TDRP, TNK1, SPAG4, UBE2W, NETO1, TOMM34, ZNF575, GPR173, CDR2, GABRB3, TMEM8B, RHEBL1, CHMP1B, SHROOM2, CASD1, TMPRSS6, RBFOX3, CEMIP, APMAP, C14orf132, LRRC37A3, CHUK, HSPA12A, GDPGP1, CD99L2, ATG13, CELF4, DDA1, EIF2S3, BTBD2, CORO1C, DLGAP4, PRSS36, KIAA0753, CTSF, TMX3, ZNF41, KIF11, SPNS2, ARK2N, NOMO1, IQSEC2, RNF6, UBAP2, NRGN, PHF24, RAD51, MAZ, RTBDN, ZNF526, MCAT, CDH7, GART, FBXL16, CCDC34, OXGR1, PRR36, TMEM106C, AP2A2, CSNK1G1, GALNT16, PIN1, KLF9, ZNF468, UNC13A, CCDC184, DDX21, RAP1GAP2, GAD2, TRPC6, PANK1, ZNF134, NPTX1, UNC13B, PIP4K2B, DACT3, NUMBL, LRRTM3, LMO1, INSC, GLRA2, DGAT2, CHAMP1, CCDC177, KREMEN2, MAPK8, MMP24OS, RPRML, LBHD1, MGAT3, NR4A3, B3GNT4, CDK17, MAGEH1, MRLN, SLC37A1, MAP2K5, PKP3, FAM156A, PGS1, G6PC3, ANKRD42, GNS, IGLON5, SCRT2, ASAH2B, TRIM66, TTLL12, IL11, UTP14A, SCO1, PDE4C, CA13, MESP1, NOL6, ZSCAN1, GRIN1, PIP5KL1, GNAS, PLD6, FRAT2, USP12, BRSK2, TAFA2, AMN, ZC3H7A, RUSF1, HDIP1, SYT15B, CABYR, INO80C, FAM216A, MOCOS, EEF2, WSB2, CCDC92, CD274, AQP3, AKAP10, SLC35A2, TBC1D24, PVALEF, CRIP2, VPS39, DDRGK1, SLC16A7, VPS53, SCAF1, WNT5B, SLIT1, CST6, DZIP1, EXOSC2
Column: elife-70779-fig8-data2.xlsx-Raw_enrichment_results-Unnamed_122
Caption: of the adjusted p-value of each term. See also Figure 8—source data 1 and **Figure 8—source data 2**  Enrichment results of the genes in the consensus module (colored ‘turquoise’)

Genes (392): PPP1R12C, PNCK, UPK2, EIF5, TLNRD1, RBBP7, CAPN5, TRMT61A, AASDHPPT, MINAR1, DNAJB5, SORD, REXO1, OTUD5, TSPYL5, NPTN, MUC6, ELL, DTX1, OCRL, CAMKK1, PFKM, INIP, DNAJC9, ATP6V1B2, PRR4, COG1, RPH3AL, ZSCAN18, FBXL14, PRAG1, ZBTB7A, SLC25A23, ULK3, STEEP1, TEX29, SLC12A5, ATOH7, BORCS8, CBX8, UNKL, ZNF814, USP51, MC1R, PTGR3, CSMD3, ZNF628, FGF22, JPH3, CELF6, WASF3, IPO5, CACNG5, CLDN6, REXO5, SNAPC2, LRRC36, ADCY9, KLHL26, PIP4P1, PPTC7, NETO2, MAST1, DRD2, PKMYT1, RCVRN, SYT4, ADAMTS8, RBM20, RTL10, TMEM106C, RAPGEF1, RNF208, MGAT3, PHLDB3, ENTPD6, VPS51, PDP1, FTO, INCENP, ISM1, OR13J1, SDR16C5, DAAM1, CHRNA3, TG, FKBP4, KIF20B, CACNA1C, ADPRM, NCR3LG1, ATP2B1, MED9, NEDD4L, ZNF618, ERCC6, ZNF512B, PDGFD, TAOK3, PDZD8, ZNF304, LRRC4B, STT3A, CSTPP1, GLOD4, ATP8A2, HACD3, LBHD1, NOL6, SLC17A7, PIGT, TIMP2, CNTNAP2, CCDC6, DHRS13, DOK6, RBM12, INSM1, TUBA1B, CDH2, SLC38A6, MED16, CKMT1B, TUBB4B, HINFP, TBC1D30, EML1, PPEF1, B9D2, FAM110A, USP22, TAFA2, ADGRB1, CHRNA4, PIF1, CLVS1, PRNP, NETO1, KCNA5, B4GALT5, BICDL1, ZNF106, PLEKHA5, LURAP1L, GCHFR, H2AJ, CSNK2A1, DNAJC24, HEY1, ZNF223, USP10, YARS2, UBE2S, PARP2, NOP56, RACGAP1, CHUK, CD99L2, GIT2, TOP1, SEC14L4, CALHM1, ATF5, MYBBP1A, APAF1, MSL3, GGH, TEDC1, MMP24, FKBP11, DACT3, PPM1E, VPS33A, GABRA5, ERICH1, FAM163B, PNPLA5, KCNH2, SLC39A6, KANSL2, IGFBP6, CWF19L1, PAK1, GARNL3, CCNDBP1, ANKRD26, CDC123, DDA1, RASGRF1, EPX, TMEM63C, SYP, PALM, DENND1A, GABRQ, MAPK8, RTTN, EPS15L1, GRIN2B, ASB16, RUSC2, ESRRA, RTL8C, FBXO33, MYADM, MBNL2, GEMIN4, CLP1, TMEM59L, SBNO1, ABCA3, KITLG, KRABD5, PIP4K2C, ZNF830, SPNS2, SYNDIG1, ARK2N, ZNF521, LCTL, C9orf40, SIM2, SCAF1, PPM1H, NPTXR, PSTK, EFNB2, SIRT4, LASP1, RSL1D1, CDON, SYN1, PDK3, ZNF843, XRCC1, ADGRA1, NLGN2, PHF20, SYT12, AAGAB, NRIP3, GID8, NOMO1, HS3ST2, PRRT2, LMNTD2, WDR4, OSGIN2, KCNA1, ARK2C, SPC24, ANKRD27, VAC14, TSPYL2, SVOP, B3GNT4, PRSS3, BCL11B, TMEM245, GNG13, GSK3A, TRIM66, ABHD12B, FGD1, PROSER3, TMOD2, PRDM4, PSCA, BSCL2, ENTREP2, RAB14, UGCG, DUSP8, CUL1, FRAT1, ADNP, SULT4A1, RASL11A, RRP12, PTPN5, GSKIP, WWP1, KREMEN2, ARMCX1, CACNA1B, PRKAR2B, OXGR1, SPTBN2, MICU1, ENO2, FIBCD1, PDZD9, POLR2E, ARID3C, TMEM184B, AFG3L2, PEG10, PPHLN1, ZNF154, CHD3, ELK1, GALNT16, KIFBP, RPS6KA4, ZNF610, HYLS1, WSB2, SCML2, TMX4, XPO7, ADSL, MIP, FAM241B, FSIP1, RPTOR, CTU2, FAM117A, ACTN1, ASB12, SIPA1L3, GNAL, NNAT, RHOBTB2, ZNF385C, STX17, C2CD4C, PHLPP2, RAB3D, YBX2, SYNDIG1L, TTLL12, ATRN, GAL3ST3, TMEM70, SNCG, ASPG, BLTP3B, GRM5, C11orf58, GABRG3, GBF1, AP3D1, HEXIM1, DYRK1A, DIP2C, KL, PANK2, FARSA, AP1B1, CKMT1A, PCDH8, KPNB1, CRK, TRMT6, SLC8A3, ALOX15, STRN4, EPN3, C12orf43, UROS, KATNB1, GLCE, TPTE2, SHFL, ELFN2, GDPGP1, UBAP1, PDXDC1, DCTN5, TM6SF1, SLC39A9, STK26, RAB22A, CTSA, PGP, PPP1R16B, HCN2, ADAD2, LSM14B, DPY19L2, TMEM132E, RDH13, ZNF774, MAP1S, RPP25, OLFM1, ARHGDIA, CSTF2T, EXOC6, MOCOS, SLC25A25, PIANP
Column: elife-70779-fig8-data2.xlsx-Raw_enrichment_results-Unnamed_123
Caption: of the adjusted p-value of each term. See also Figure 8—source data 1 and **Figure 8—source data 2**  Enrichment results of the genes in the consensus module (colored ‘turquoise’)

Paper: PMC9005191 (part 14 of 167)
